Paper: PMC6925199
Source: Rummagene, which extracts columns of genes from supplementary tables. Genes are given as human symbols even where the study used another organism, and not in the table's order.

Column: 41467_2019_Article_13306.nxml--Gene_expression
Genes (7): IL18R1, GSN, CA13, NPPB, IL1RN, PLAT, THBS2
